Source: Rummagene, which extracts columns of genes from supplementary tables. Genes are given as human symbols even where the study used another organism, and not in the table's order.

Genes (5): MBD6 TDG TET2 MBD5 MBD4
Column: genes-11-01020.nxml--Names
Caption: DNA methylation-related genes using Primer 3 (http://frodo.wi.mit.edu/). The sequences of primers were listed in **Table 1**  Primer sequences for real-time qPCRDnmt1Dnmt3aDnmt3bMBD2/3MBD4MBD5MBD6TDGTET2

Paper: PMC7565549
